Paper: PMC6651420
Source: Rummagene, which extracts columns of genes from supplementary tables. Genes are given as human symbols even where the study used another organism, and not in the table's order.

Column: molecules-24-02493.nxml--Protein
Caption: to be key to functional diversity [34]. Localization of AtMSH proteins is given in **Table 5**  Subcellular localization of AtMSH proteinsMSH1MSH2MSH3MSH4MSH5MSH6MSH7
Genes (5): MSH4 MSH5 MSH3 MSH2 MSH6
